Paper: PMC11161950
Source: Rummagene, which extracts columns of genes from supplementary tables. Genes are given as human symbols even where the study used another organism, and not in the table's order.

Column: 12943_2024_2037_MOESM2_ESM.pdf-3-HK1
Genes (9): HK2, NANOG, POU5F1, PFKP, SOX2, LDHA, SLC2A4, ALDOA, SNAI2
